Paper: PMC9314400 (part 4 of 19)
Source: Rummagene, which extracts columns of genes from supplementary tables. Genes are given as human symbols even where the study used another organism, and not in the table's order.

Column: 41467_2022_31950_MOESM11_ESM.csv--gene
Caption: the fibroblast dataset from 9 different studies including heart12, skeletal muscle13, colon14, liver15, kidney16, skin17,1**8**  Supplementary Dataset 8
Genes (2012): A2M, A4GALT, ABCA10, ABCA6, ABCA8, ABCA9, ABCC9, ABHD14A, ABHD14B, ABHD2, ABI2, ABI3BP, ABLIM1, ACAN, ACAP2, ACKR3, ACOX1, ACTA2, ACTB, ACTG1, ACTG2, ACTN1, ACTN4, ACTR10, ACTR1A, ACVRL1, ADA, ADAM12, ADAM33, ADAMTS1, ADAMTS5, ADAMTSL4, ADCY2, ADCY3, ADD1, ADD3, ADGRA2, ADGRD1, ADGRL3, ADH1B, ADH1C, ADH5, ADI1, ADIRF, ADISSP, ADM, ADSS2, AEBP1, AFAP1, AFAP1L2, AFDN, AGL, AGT, AGTRAP, AHCYL2, AHDC1, AHI1, AHNAK, AHNAK2, AHR, AIG1, AK1, AKAP11, AKAP12, AKAP13, AKR1A1, AKR1C1, AKR1C2, AKR1C3, AKR7A2, ALCAM, ALDH1A1, ALDH1A3, ALDH2, ALDOA, ALKAL2, AMD1, AMOTL1, ANAPC11, ANAPC7, ANG, ANGPT1, ANGPT2, ANGPT4, ANGPTL1, ANGPTL2, ANGPTL4, ANGPTL5, ANGPTL7, ANK2, ANKH, ANKRD11, ANKRD28, ANKRD29, ANKRD35, ANKRD44, ANO6, ANPEP, ANTXR1, ANTXR2, ANXA1, ANXA2, ANXA4, ANXA5, ANXA6, ANXA7, AOC3, AOPEP, AOX1, AP2B1, APLP2, APOC1, APOD, APOE, APOL6, AQP1, AQP3, AR, ARF3, ARF4, ARF5, ARHGAP10, ARHGAP18, ARHGAP20, ARHGAP21, ARHGAP28, ARHGAP29, ARHGAP32, ARHGAP42, ARHGAP6, ARHGDIB, ARHGEF25, ARHGEF28, ARID5B, ARL4A, ARL6IP1, ARL6IP5, ARL8B, ARPC1B, ARPC2, ARPC3, ARPC5, ARRB1, ARRDC3, ASAP2, ASH1L, ASPN, ASS1, ATF3, ATL3, ATOX1, ATP1A1, ATP1A2, ATP1B1, ATP2A2, ATP2B1, ATP5F1E, ATP6V0B, ATP6V0D1, ATP6V0E1, ATP6V1F, ATP8B2, AVPI1, AXL, B3GLCT, BACE2, BAG2, BAMBI, BASP1, BAX, BAZ2A, BBLN, BBX, BCL2, BCL6, BCR, BDH2, BEND5, BEX2, BEX4, BGN, BHLHE40, BHLHE41, BICC1, BIN1, BIRC3, BLOC1S4, BLVRB, BMERB1, BMP4, BMP5, BMP7, BMP8B, BMPER, BMPR1B, BNC2, BNIP3L, BOC, BOD1, BOD1L1, BPTF, BRD2, BRD4, BRI3, BST2, BTBD3, BTG1, BTG2, C11orf96, C12orf75, C12orf76, C14orf119, C14orf132, C16orf89, C17orf58, C1QTNF1, C1QTNF2, C1QTNF3, C1QTNF7, C1R, C1S, C1orf122, C1orf21, C1orf54, C2, C3, CA12, CA3, CAB39L, CACHD1, CADM1, CADM2, CALCRL, CALD1, CALHM2, CALM1, CALM2, CALU, CAMK1D, CAMK2D, CAMK2N1, CAPG, CAPN2, CAPN6, CARD19, CARHSP1, CAST, CAT, CAV1, CAV2, CAVIN1, CAVIN2, CBLB, CBR1, CBR3, CC2D1A, CC2D2A, CCDC102B, CCDC3, CCDC50, CCDC69, CCDC80, CCDC82, CCDC85B, CCL2, CCN1, CCN2, CCN5, CCN6, CCND1, CCND2, CCNDBP1, CCNG2, CCNL1, CCNY, CCPG1, CCR10, CCSER2, CD109, CD151, CD248, CD276, CD302, CD320, CD34, CD44, CD55, CD59, CD63, CD74, CD79B, CD81, CD82, CD8B, CD9, CD99, CDA, CDC26, CDC42EP4, CDC42EP5, CDH11, CDH13, CDH19, CDH3, CDIPT, CDK19, CDK6, CDKN1C, CDKN2A, CDO1, CEBPA, CEBPD, CELF2, CEP126, CEP290, CEP350, CERCAM, CES1, CFD, CFH, CGNL1, CHAD, CHCHD10, CHD4, CHD9, CHI3L2, CHN1, CHPF, CHRDL1, CHST7, CIB1, CIDEC, CILP, CILP2, CIMAP1B, CIRBP, CITED1, CIZ1, CKB, CKLF, CKS1B, CLDN1, CLEC11A, CLEC14A, CLEC2B, CLEC3B, CLIC1, CLIC3, CLIC4, CLIP1, CLMP, CLTB, CLU, CLVS2, CMKLR1, CMTM3, CNN1, CNN2, CNN3, CNPY4, CNRIP1, CNTFR, CNTN1, CNTN4, COCH, COL11A1, COL12A1, COL14A1, COL15A1, COL16A1, COL18A1, COL1A1, COL1A2, COL21A1, COL24A1, COL28A1, COL3A1, COL4A1, COL4A2, COL4A4, COL4A5, COL5A1, COL5A2, COL5A3, COL6A1, COL6A2, COL6A3, COL8A1, COL8A2, COL9A3, COLEC12, COLGALT2, COMP, COMT, COPE, COPRS, COPZ2, COX6C, COX7A2, COX8A, COXFA4, CPAMD8, CPE, CPED1, CPNE3, CPQ, CPVL, CPXM2, CRABP1, CRABP2, CREB3L2, CREB5, CREG1, CRIM1, CRIP1, CRIP2, CRISPLD1, CRISPLD2, CRLF1, CRTAC1, CRTAP, CRYAB, CRYBG3, CSF1, CSGALNACT1, CSPG4, CSRP1, CSRP2, CST3, CSTB, CTBP2, CTDSPL, CTHRC1, CTSA, CTSB, CTSD, CTSH, CTSK, CTSL, CTSZ, CTTN, CUTA, CUTC, CX3CL1, CXCL12, CXCL14, CXXC5, CYB5A, CYB5R3, CYBA, CYBRD1, CYGB, CYP1B1, CYP26B1, CYP4B1, CYSTM1, CYTL1, CZIB, DAAM1, DAAM2, DAB2, DACT1, DAD1, DBI, DBN1, DCBLD2, DCHS1, DCN, DCXR, DDAH2, DDIT4, DDIT4L, DDOST, DDR2, DDX5, DEFB1, DEK, DENND2A, DES, DESI2, DGCR6L, DHRS3, DIAPH2, DIO2, DIRAS3, DISP1, DIXDC1, DKK3, DLGAP4, DLL1, DLX5, DMKN, DNAJA1, DNAJC1, DNAJC2, DNM1, DOCK9, DPP4, DPP7, DPT, DPYD, DPYSL2, DPYSL3, DRAM1, DSE, DSEL, DST, DUSP1, DUSP6, DYNC1LI2, DYNC2I2, DYNLL1, DYNLRB1, DYNLT1, DYNLT3, EBF1, EBF2, EBPL, ECE1, ECHDC2, ECHS1, ECM1, ECM2, ECRG4, EDF1, EDIL3, EDNRA, EEA1, EEF1B2, EEF1D, EFEMP1, EFHD1, EFNA1, EFNA5, EFNB1, EFNB2, EGFL7, EGFLAM, EGFR, EGR1, EGR3, EHBP1, EHBP1L1, EHD2, EIF3F, EIF4A1, EIF4A2, EIF4B, EIF4EBP2, EIF5, ELANE, ELK3, ELL2, ELMO1, ELN, ELOB, ELOVL1, EMCN, EMILIN3, EMP1, EMP2, EMP3, EN1, ENAH, ENC1, ENDOD1, ENG, ENO1, ENPEP, ENPP1, ENPP5, ENTPD2, EPAS1, EPB41L2, EPCIP, EPHA3, EPHB6, EPHX1, EPS8, EPS8L2, ERAP2, ERGIC1, ERGIC3, ERP29, ESR1, ETFB, ETV1, EVA1B, EVI2A, EXOSC10, EYA1, EYA4, EZR, F10, F2R, F3, FAH, FAM107B, FAM110B, FAM13C, FAM171B, FAM177A1, FAM180B, FAM181B, FAM184A, FAM20A, FAM3C, FAM43A, FAM50A, FAM89B, FAP, FAT4, FAU, FAXDC2, FBLIM1, FBLN1, FBLN2, FBLN5, FBN1, FBXL3, FBXO2, FBXO32, FBXW5, FCGRT, FDFT1, FEZ1, FGF1, FGF10, FGF7, FGFBP2, FGFR1, FGFRL1, FGL2, FHL1, FHL2, FIBIN, FIBP, FILIP1L, FIP1L1, FKBP10, FKBP1A, FKBP9, FLNA, FLRT2, FMO2, FMO3, FMOD, FN1, FNBP4, FNDC1, FNIP1, FOS, FOSB, FOXC1, FOXC2, FOXD1, FOXD2, FOXF1, FOXF2, FOXN3, FOXO3, FOXP1, FOXS1, FREM1, FRMD4A, FRMD4B, FRMD6, FRZB, FSCN1, FST, FSTL1, FSTL3, FUOM, FXYD1, FXYD5, FXYD6, FYN, FZD2, FZD3, FZD4, FZD7, G0S2, GAB1, GABARAPL1, GABARAPL2, GADD45A, GADD45B, GADD45G, GALNT1, GALNT15, GALNT16, GAPDH, GAS1, GAS2, GAS2L3, GAS6, GAS7, GASK1B, GATM, GBP2, GBP3, GCC2, GCHFR, GDF10, GDF11, GDF15, GEM, GET3, GFRA1, GGT5, GHR, GINM1, GJA1, GLI1, GLIPR1, GLIPR2, GLRX, GLUL, GMPR, GNA11, GNAS, GNG11, GNS, GOLIM4, GPC1, GPC3, GPC4, GPC6, GPD1, GPM6B, GPNMB, GPR176, GPRC5A, GPSM2, GPX1, GPX3, GPX4, GREB1L, GREM1, GRINA, GRN, GSN, GSTO1, GSTP1, GTF2F2, GTF2H5, GTF2I, GUCY1A1, GUCY1B1, GXYLT2, GYPC, H1-0, H2AJ, H2AZ1, H3-3B, H4C3, H6PD, HACD3, HACD4, HAPLN3, HAS2, HCFC1R1, HEBP2, HEG1, HES1, HEXA, HEXB, HEXIM1, HEY1, HEY2, HEYL, HHIP, HIC1, HIF3A, HIGD1A, HIPK3, HLA-B, HLA-C, HLA-DPA1, HLA-DRA, HLA-F, HMBOX1, HMCN2, HMGN1, HMGN2, HNMT, HNRNPA1, HNRNPU, HOMER3, HOOK1, HOXA13, HOXD10, HOXD11, HPF1, HPSE2, HRCT1, HS3ST3A1, HSD11B1, HSD17B14, HSD17B4, HSD3B7, HSP90AB1, HSPA1B, HSPB1, HSPB6, HSPB8, HSPG2, HTRA1, HTRA3, HYCC1, ICA1L, ICAM2, ID1, ID2, ID3, ID4, IDH1, IER2, IER3, IER5L, IFI16, IFI27, IFI44, IFI44L, IFI6, IFIT3, IFITM1, IFITM2, IFITM3, IFNGR1, IGF1, IGF2, IGFBP2, IGFBP3, IGFBP4, IGFBP5, IGFBP6, IGFBP7, IGSF21, IL11RA, IL15RA, IL16, IL17D, IL17RC, IL18, IL1R1, IL27RA, IL32, IL33, IL34, IL6ST, ILK, INAFM1, INHBA, INMT, INTS6, IRAK3, IREB2, IRF1, IRF2, IRF2BP2, IRF2BPL, IRS1, IRX3, ISCU, ISL1, ISL2, ISLR, ISM1, ISYNA1, ITGA1, ITGA10, ITGA5, ITGA6, ITGA8, ITGAV, ITGB1, ITGB1BP1, ITGB4, ITGB5, ITGBL1, ITM2A, ITM2B, ITM2C, ITPRID2, ITPRIPL2, IVNS1ABP, JAG1, JAK1, JAM2, JAZF1, JCAD, JMJD1C, JTB, JUN, JUNB, JUND, JUP, KANK2, KANK4, KAZALD1, KCNE4, KCNK15, KCNMA1, KCNN4, KCNT2, KCTD12, KCTD3, KCTD9, KDELR3, KDM4B, KDSR, KERA, KHDRBS3, KIAA0930, KIAA1671, KIF5C, KITLG, KLF2, KLF4, KLF5, KLF6, KLF9, KLHL7, KLK1, KLK4, KMT2A, KMT2E, KPNA3, KREMEN1, KRT10, KRT7, KXD1, L1TD1, LAMA2, LAMA4, LAMB1, LAMB2, LAMC1, LAMP1, LAPTM4A, LARP1, LARP6, LAYN, LDAF1, LDB2, LDHA, LEPR, LGALS1, LGALS3, LGALS3BP, LGI4, LGMN, LHFPL2, LHFPL6, LIFR, LIMA1, LIMCH1, LIMD1, LMAN2, LMCD1, LMNA, LMO2, LMO3, LMO4, LMO7, LMOD1, LOX, LOXL1, LPAR1, LPCAT2, LPP, LRP1, LRP12, LRP6, LRRC15, LRRC17, LRRC32, LRRC58, LRRC8D, LRRFIP1, LRRN3, LRRN4CL, LSM7, LSP1, LTBP1, LTBP2, LTBP3, LTBP4, LUM, LXN, LY6E, LYST, LZTS1, MAB21L1, MAF, MAFB, MAGED1, MAGED2, MALSU1, MAMDC2, MAML2, MAN1A1, MAN1C1, MAP1A, MAP1B, MAP2K2, MAP3K5, MAPK10, MAPK14, MAPK3, MARCKS, MARCKSL1, MARVELD1, MASP1, MATN2, MBNL2, MBP, MCOLN3, MCUB, MDFIC, MDK, MEDAG, MEF2C, MEGF6, MEOX1, MEOX2, MET, METRNL, MFAP2, MFAP4, MFAP5, MFGE8, MGARP, MGLL, MGP, MGST1, MGST3, MIA, MICOS10, MICOS13, MIER1, MIS18BP1, MITF, MKLN1, MKX, MLPH, MME, MMP14, MMP2, MMP23B, MN1, MOK, MORF4L1, MORF4L2, MPC2, MPHOSPH8, MPRIP, MPZL1, MRAS, MRC2, MRGPRF, MRPL11, MRPL14, MRPL40, MRPL51, MRPS6, MSI2, MSRB3, MSX1, MT-ATP6, MT-CO1, MT-CO2, MT-CO3, MT-CYB, MT-ND1, MT-ND2, MT-ND3, MT-ND4, MT-ND4L, MT-ND5, MT1E, MT1M, MT1X, MT2A, MTLN, MTSS1, MTUS1, MXRA5, MXRA7, MXRA8, MYADM, MYBL1, MYBPC1, MYCBP2, MYDGF, MYH11, MYH9, MYL12A, MYL12B, MYL6, MYL9, MYLIP, MYLK, MYO1D, MYOC, MYOF, N4BP2L2, NANS, NAP1L1, NAV1, NAV3, NBL1, NCALD, NCAM1, NCK1, NCOA1, NCOA7, NDFIP1, NDN, NDP, NDRG1, NDRG2, NDUFA2, NDUFAF8, NDUFB1, NDUFB2, NDUFB6, NDUFB8, NDUFS3, NDUFS4, NDUFV2, NEBL, NEDD8, NEDD9, NEFL, NEFM, NEGR1, NES, NEU1, NEURL1B, NEXN, NFE2L1, NFE2L2, NFIA, NFIB, NFIC, NFIL3, NFIX, NFYB, NGEF, NGFR, NHERF2, NIBAN1, NICOL1, NID1, NINJ1, NIPBL, NIT2, NMB, NME1, NMRK1, NNMT, NOP10, NOP53, NOTCH2, NOTCH3, NOVA1, NOX4, NPC2, NPM1, NPNT, NPR1, NPR3, NPTN, NPY2R, NQO1, NR1H3, NR2F2, NR3C1, NR4A1, NR4A2, NRBP1, NREP, NRG2, NRIP1, NRP1, NRP2, NSD3, NTAN1, NTM, NTN4, NTRK2, NTRK3, NUCB2, NUCKS1, NUDT4, NUDT5, NUPR1, OAF, OCIAD2, ODAD3, ODF2L, OGFRL1, OGN, OLFM4, OLFML1, OLFML2A, OLFML2B, OLFML3, OMD, OPTN, OSBPL9, OSR1, OSR2, OST4, OSTN, P2RY14, P3H3, P4HA2, P4HA3, PAK3, PALM, PALM3, PALMD, PAM, PAMR1, PAPLN, PAPPA, PAPPA2, PAPSS2, PARD3, PARK7, PARVB, PAWR, PBDC1, PBX1, PCDH10, PCDH17, PCDH18, PCDH7, PCDH8, PCDH9, PCLO, PCM1, PCOLCE2, PCSK1, PCSK5, PCYOX1, PDCD4, PDE4D, PDE4DIP, PDE5A, PDGFC, PDGFD, PDGFRA, PDGFRB, PDGFRL, PDIA3, PDK4, PDLIM1, PDLIM2, PDLIM3, PDLIM4, PDLIM7, PDPN, PDS5B, PDZRN3, PEAK1, PEAR1, PEMT, PENK, PERP, PFN1, PGF, PGM1, PGM2L1, PGR, PGRMC1, PHACTR2, PHF3, PHGDH, PHIP, PHLDA1, PHLDA2, PHLDA3, PHLDB1, PHLDB2, PHPT1, PHYH, PHYHD1, PI16, PID1, PIEZO2, PIK3R1, PIK3R3, PJA1, PKDCC, PKIG, PKM, PLA1A, PLA2G2A, PLA2G5, PLA2G7, PLAAT3, PLAAT4, PLAC9, PLAG1, PLAGL1, PLAU, PLBD1, PLCD3, PLEC, PLEKHA1, PLEKHA4, PLEKHA5, PLEKHA6, PLEKHB1, PLEKHF1, PLEKHH2, PLEKHH3, PLIN2, PLK2, PLOD1, PLOD2, PLP1, PLP2, PLPP1, PLPP3, PLS3, PLSCR1, PLSCR4, PLTP, PLXDC1, PLXDC2, PLXNC1, PLXND1, PMAIP1, PMEPA1, PMP22, PNRC1, PODN, PODNL1, POGLUT3, POLE3, POLE4, POLR2L, POMP, PPARG, PPDPF, PPDPFL, PPFIBP1, PPIB, PPIC, PPIG, PPL, PPM1L, PPP1CB, PPP1R10, PPP1R14A, PPP1R14B, PPP1R15A, PPP1R2, PPP1R3B, PPP1R3C, PPP1R7, PPP2R3A, PPP3CA, PPP4C, PPT1, PRDX1, PRDX4, PRDX6, PRELID1, PRELP, PRG4, PRICKLE1, PRKAR1A, PRKCA, PRKG1, PRLR, PRNP, PROCR, PROS1, PROX1, PRPF31, PRPF6, PRPF8, PRR16, PRR5, PRRC2B, PRRC2C, PRRT2, PRRX1, PRRX2, PRSS12, PRSS23, PRUNE2, PRXL2A, PSAT1, PSIP1, PSMA1, PSMA4, PSMB3, PSMB4, PSMD13, PSMD8, PSME2, PSMG2, PSTPIP1, PTBP3, PTCH1, PTCH2, PTCHD1, PTGDS, PTGER2, PTGER3, PTGES, PTGFR, PTGFRN, PTGIR, PTGIS, PTHLH, PTMA, PTMS, PTN, PTP4A2, PTPN12, PTPN13, PTPRA, PTPRF, PTPRG, PTPRS, PTTG1IP, PXDC1, PXK, PYCARD, QKI, QSOX1, RAB11A, RAB23, RAB31, RAB32, RAB34, RAB3IL1, RAB8B, RAB9A, RABAC1, RAD21, RAD50, RAI2, RALBP1, RALGAPA2, RAMP1, RAMP2, RANBP3L, RAP2B, RARRES1, RARRES2, RASD1, RASL12, RASSF2, RASSF4, RASSF8, RBMS1, RBMS3, RBP4, RBPJ, RBPMS, RCBTB2, RCN1, RCN3, RECK, REEP5, RELL1, RERE, RETREG1, REV3L, REX1BD, REXO2, RFLNA, RFTN1, RGCC, RGMA, RGN, RGS2, RGS22, RGS3, RGS5, RGS6, RHEB, RHOA, RHOB, RHOBTB3, RHOC, RHOJ, RHOQ, RHOU, RIC3, RIF1, RILPL2, RIMS4, RIOK3, RNASE4, RNASEH2C, RNASET2, RND3, RNF112, RNF115, RNF152, RNF157, RNF175, RNF181, RNF19A, RNF24, RNF38, RNF7, RNH1, RNMT, ROBO1, ROBO3, ROCK1, ROMO1, RORA, RPAIN, RPL10A, RPL11, RPL13, RPL13A, RPL14, RPL18, RPL21, RPL22L1, RPL23A, RPL24, RPL28, RPL3, RPL34, RPL35A, RPL39, RPL41, RPL5, RPLP0, RPN2, RPRM, RPS10, RPS12, RPS14, RPS15A, RPS16, RPS17, RPS18, RPS19, RPS21, RPS23, RPS24, RPS27, RPS27A, RPS27L, RPS3, RPS3A, RPS4X, RPS7, RPS8, RRAD, RRAS, RRBP1, RSPO1, RSRC2, RTKN, RTL8C, RUNX1, RUNX1T1, RUNX2, RWDD1, RXRG, RYBP, S100A10, S100A11, S100A13, S100A16, S100A4, S100A6, S100B, S1PR3, SAA1, SAMHD1, SASH1, SAT1, SAV1, SBSPON, SCARA3, SCARA5, SCARB2, SCARF2, SCCPDH, SCD5, SCG2, SCN1B, SCN7A, SCPEP1, SCRG1, SCRN2, SCUBE2, SCUBE3, SCX, SDC2, SDC4, SDCBP, SEC11A, SEC11C, SEC61B, SEC61G, SEC62, SELENBP1, SELENOH, SELENOM, SELENOP, SEMA3B, SEMA3C, SEMA3D, SEMA6A, SEMA6D, SERF2, SERINC1, SERINC3, SERINC5, SERP1, SERPINE1, SERPINE2, SERPINF1, SERPING1, SERPINH1, SESN3, SESTD1, SETBP1, SETD3, SF3B1, SF3B6, SFPQ, SFRP1, SFRP2, SFRP4, SFRP5, SGCA, SGCD, SGCE, SGK1, SGMS1, SGMS2, SH3BGRL3, SH3BP5, SH3D19, SH3GLB2, SH3KBP1, SH3PXD2A, SHISA3, SHOX2, SIM1, SIPA1L1, SIPA1L2, SIRAL2, SIRPA, SIX1, SKIL, SLC12A2, SLC16A7, SLC22A3, SLC25A1, SLC25A36, SLC25A37, SLC29A1, SLC2A1, SLC2A3, SLC39A14, SLC40A1, SLC44A1, SLC5A3, SLC7A2, SLC9A9, SLCO1C1, SLF2, SLFN5, SLIT2, SLIT3, SLITRK4, SLITRK5, SLPI, SMAD5, SMARCA5, SMARCD3, SMCHD1, SMIM14, SMIM3, SMOC1, SMOC2, SMOX, SMYD4, SNAI1, SNCG, SNED1, SNRPG, SNTB2, SNX2, SNX3, SNX5, SNX9, SOBP, SOCS1, SOCS2, SOCS3, SOD2, SOD3, SON, SORBS1, SORBS2, SOX5, SOX6, SOX8, SOX9, SPARC, SPARCL1, SPATA6, SPATS2L, SPCS3, SPECC1, SPHK1, SPOCK1, SPOCK3, SPON2, SPRY1, SPRY2, SPRY4, SPTAN1, SPTBN1, SPTLC2, SQOR, SQSTM1, SRD5A2, SREBF1, SREBF2, SRM, SRP14, SRPX, SRRM1, SRRM2, SRSF5, SRSF7, SSC5D, SSPN, SSR2, SSR3, SSU72, ST13, ST3GAL1, ST3GAL4, ST3GAL5, ST8SIA4, STARD10, STARD13, STAT3, STEAP1, STIM2, STMN1, STOM, STXBP6, SUB1, SULF1, SULF2, SULT1A1, SUN2, SUSD2, SUSD6, SVEP1, SVIL, SYDE2, SYF2, SYNE1, SYNE2, SYNPO, SYNPO2, SYT11, TACC1, TADA3, TAF7, TAGLN, TAGLN2, TANK, TAX1BP3, TBC1D16, TBCB, TBL1XR1, TBX3, TBX5, TCEA2, TCEAL2, TCEAL9, TCF25, TCF4, TCF7L1, TCF7L2, TEAD1, TENM2, TENT5A, TES, TET1, TFF3, TFPI, TGFB1, TGFB2, TGFBI, TGFBR3, TGM2, THAP12, THBD, THBS1, THBS2, THBS4, THRA, THUMPD1, THY1, TIAM1, TIMMDC1, TIMP1, TIMP2, TIMP3, TINAGL1, TIPARP, TJP1, TLE1, TLE2, TLE4, TLE5, TLN1, TLN2, TM4SF1, TMBIM4, TMC3, TMC5, TMED10, TMED9, TMEM100, TMEM119, TMEM140, TMEM150C, TMEM165, TMEM176A, TMEM176B, TMEM204, TMEM205, TMEM208, TMEM219, TMEM237, TMEM256, TMEM258, TMEM37, TMEM43, TMEM45A, TMEM47, TMEM50A, TMEM59, TMEM91, TMOD1, TMOD2, TMOD3, TMSB10, TMSB4X, TMT1A, TMX4, TNC, TNFAIP2, TNFAIP6, TNFAIP8, TNFRSF12A, TNFRSF19, TNFRSF1B, TNFSF10, TNIK, TNNC1, TNNT3, TNRC6A, TNRC6B, TNRC6C, TNS1, TNS2, TNXB, TOB1, TOX2, TPD52, TPD52L1, TPM1, TPM2, TPM4, TPPP3, TPR, TPST1, TRA2B, TRADD, TRAPPC1, TRHDE, TRIB2, TRIM56, TRIOBP, TRIP10, TRIP6, TRIQK, TRPS1, TSC22D1, TSC22D3, TSHZ2, TSHZ3, TSPAN14, TSPAN4, TSPAN8, TSPO, TSPYL2, TTC33, TTC39C, TUBA1A, TUBA1C, TUBB, TUBB2A, TWIST1, TWIST2, TXN, TXNDC16, TXNDC17, TXNIP, TYMP, UACA, UAP1, UBA52, UBC, UBE2E1, UBE2E2, UBE2H, UBE2L6, UBL3, UBL5, UCHL1, UGDH, UGP2, UPP1, UQCRH, USP47, USP53, USP54, UTRN, VAMP5, VASN, VAT1, VCAM1, VCAN, VCL, VEGFA, VEGFB, VGLL3, VGLL4, VILL, VIM, VIPR1, VIT, VKORC1, VMP1, VOPP1, VPS13D, VPS35L, VPS4B, VWA1, VXN, WASF2, WASF3, WASHC3, WASL, WFDC1, WFDC2, WNK1, WNT6, WSB1, WWTR1, XG, YBX3, YIF1A, YIPF2, YWHAB, YWHAH, YWHAQ, YY1, ZBED3, ZBTB20, ZBTB7A, ZC3H13, ZCCHC24, ZDHHC2, ZDHHC9, ZEB1, ZEB2, ZFHX3, ZFHX4, ZFP36, ZFP36L1, ZFP36L2, ZFR, ZFYVE21, ZNF106, ZNF280D, ZNF358, ZNF37A, ZNF503, ZNF511, ZNF521, ZNF704

Column: 41467_2022_31950_MOESM14_ESM.csv--Unnamed_0
Caption: (Fig. 4a). Even though all four subclusters showed a high level of ACTA2 and MYH**11**  Supplementary Dataset 11
Genes (1730): A2M, A4GALT, ABCA6, ABCA8, ABCA9, ABCC9, ABHD2, ABI3BP, ABLIM1, ABR, ACADVL, ACAN, ACKR3, ACTA2, ACTB, ACTC1, ACTG2, ACTN1, ACTN4, ACTR3, ACVRL1, ADAM22, ADAMTS1, ADAMTS5, ADAMTSL4, ADCY3, ADCY5, ADD3, ADGRA2, ADGRF5, ADGRL2, ADH1B, ADH1C, ADIRF, ADISSP, ADM, ADRA1D, ADRA2A, ADRA2C, ADRM1, AEBP1, AFF3, AGT, AHNAK, AHNAK2, AHR, AIF1L, AK1, AKAP1, AKAP12, AKAP6, AKAP9, AKR1B1, AKR1C1, AKR1C2, AKR1C3, ALDH1A1, ALDH1A3, ALDH1B1, ALDH2, ALDH3A2, ALDOA, AMIGO2, AMOTL2, AMPH, ANAPC16, ANG, ANGPT1, ANGPT2, ANGPTL1, ANGPTL2, ANK2, ANKH, ANKIB1, ANKRD28, ANKRD35, ANPEP, ANTXR2, ANXA1, ANXA11, ANXA2, ANXA5, ANXA6, AOC3, AOX1, AP2B1, APBB2, APCDD1, APLP2, APOC1, APOD, APOE, APOL1, APOLD1, APP, AQP1, AR, ARHGAP15, ARHGAP18, ARHGAP29, ARHGAP42, ARHGAP5, ARHGAP6, ARHGDIB, ARHGEF10, ARHGEF10L, ARHGEF2, ARHGEF6, ARHGEF7, ARID1B, ARL2, ARL4A, ARL4D, ARL6IP5, ARPC1A, ARPC1B, ARPC2, ARPC5, ARRDC3, ARSA, ASAP2, ASPN, ASS1, ATAD2, ATF3, ATP10A, ATP1A1, ATP1B1, ATP2A2, ATP2B1, ATP2B4, ATP5F1A, ATP5F1B, ATP5F1D, ATP5F1E, ATP5MC3, ATP5MG, ATP5MJ, ATP5MK, ATP5PF, ATP5PO, ATP6V0E1, ATP8B1, AUTS2, AVPR1A, B2M, B3GNT2, BAG1, BAG2, BCAM, BCL2, BDH2, BEX3, BEX4, BGN, BHLHE40, BHLHE41, BICC1, BIN1, BLTP1, BLVRB, BMP4, BMP5, BMPR2, BNC2, BOC, BPTF, BRD10, BRI3, BSG, BST2, BTC, BTF3, BTG1, BTG2, BUB3, C11orf96, C12orf57, C12orf75, C14orf180, C16orf89, C17orf58, C1GALT1C1, C1QTNF2, C1QTNF7, C1R, C1S, C1orf21, C3, C5orf15, C5orf24, C6orf89, CA3, CA4, CABIN1, CADM1, CALM1, CALM2, CALM3, CALR, CAMK2D, CAMK2G, CAMK2N1, CAMTA1, CAP1, CAP2, CAPG, CAPNS1, CAPS, CAPZA2, CARHSP1, CASQ2, CAST, CAV1, CAV2, CAVIN1, CAVIN2, CAVIN3, CBR3, CCDC102B, CCDC107, CCDC149, CCDC3, CCDC69, CCDC8, CCDC80, CCL19, CCL2, CCL21, CCL26, CCN1, CCN2, CCN5, CCND1, CCND2, CCNG2, CCNI, CCPG1, CD151, CD164, CD248, CD302, CD34, CD44, CD46, CD47, CD55, CD59, CD63, CD74, CD79B, CD81, CD82, CD9, CD99, CDC42EP3, CDC42EP4, CDC42EP5, CDH11, CDH3, CDH6, CDIPT, CDK2AP2, CDK6, CDKN1A, CDKN1C, CDO1, CDS2, CEBPA, CEBPB, CEBPD, CELF2, CES1, CETN2, CFD, CFH, CFL2, CFLAR, CHCHD10, CHLSN, CHMP4B, CHORDC1, CHRDL1, CHST15, CHSY1, CHURC1, CIB1, CIB2, CILP, CISD1, CIZ1, CKB, CKMT2, CKS1B, CLASP2, CLEC11A, CLIC2, CLIC4, CLIC5, CLIP1, CLMN, CLMP, CLSTN1, CLSTN2, CLTB, CLTC, CLU, CMBL, CMKLR1, CMTM3, CNFN, CNN1, CNN3, CNNM2, CNOT12, CNTN4, COBLL1, COL12A1, COL14A1, COL15A1, COL16A1, COL18A1, COL1A1, COL1A2, COL21A1, COL27A1, COL3A1, COL4A1, COL4A2, COL4A5, COL4A6, COL5A2, COL5A3, COL6A1, COL6A2, COL6A3, COLEC11, COLEC12, COMP, COPRS, COPZ2, CORO1C, COX14, COX17, COX20, COX4I2, COX5B, COX6C, COX7A1, COX7A2, COX7B, COX7C, COX8A, COXFA4, COXFA4L2, CPAMD8, CPAP, CPE, CPED1, CPM, CPNE2, CPQ, CPSF6, CPVL, CPXM2, CRABP2, CREB3L2, CRIM1, CRIP1, CRIP2, CRISPLD2, CRLF1, CRTC3, CRYAB, CSDC2, CSDE1, CSF1, CSGALNACT1, CSPG4, CSRNP3, CSRP1, CSRP2, CST3, CSTB, CTBP2, CTDSPL, CTHRC1, CTNNB1, CTSB, CTSC, CTSD, CTSF, CTSH, CTSK, CTSO, CTSZ, CTTNBP2, CTXN1, CUL4B, CX3CL1, CXCL12, CXCL14, CXXC5, CYB5R3, CYBA, CYBRD1, CYFIP2, CYGB, CYP1B1, CYP20A1, CYP4B1, CYSTM1, CYTL1, DAAM1, DAB2, DACT3, DAPK3, DBI, DCLK1, DCN, DDAH2, DDIT4, DDR2, DDX5, DDX50, DECR1, DEFB1, DENND2A, DENND2B, DEPP1, DES, DESI2, DEXI, DGKG, DGKH, DHRS3, DHRS7, DIO2, DIRAS3, DIXDC1, DKK3, DLC1, DLX5, DMD, DMKN, DMPK, DMTN, DNAJA1, DNAJB4, DNAJC10, DNM1, DNPH1, DOCK8, DOK5, DPP7, DPT, DPY19L2, DPYSL2, DPYSL3, DSE, DSEL, DST, DSTN, DSTYK, DUSP1, DUSP26, DUSP6, DYNC1LI2, DYNLT1, DYRK2, EBF1, EBF2, ECH1, ECI2, ECM1, ECM2, ECRG4, EDIL3, EDNRA, EDNRB, EEF1B2, EEF1D, EFEMP1, EFHD1, EGFL6, EGFLAM, EGR1, EHBP1L1, EIF1AY, EIF2AK2, EIF3A, EIF3E, EIF4G2, EIF5B, ELL2, ELN, ELOVL5, EMCN, EMILIN1, EMP1, EMP2, EMP3, EMX2, ENAH, ENDOD1, ENO1, ENPP1, ENPP4, ENPP5, EPAS1, EPB41L2, EPHA2, EPHX1, EPS8, ERH, ERLEC1, ESAM, ESR1, ESYT1, ETAA1, ETF1, ETS1, ETS2, ETV1, ETV7, EYA1, F10, F2R, FABP3, FABP4, FABP5, FAHD2A, FAM107A, FAM107B, FAM114A1, FAM120A, FAM120AOS, FAM13C, FAM153A, FAM162B, FAM171B, FAM3C, FAM43A, FAM89B, FAP, FARP1, FAT3, FAXDC2, FBLN1, FBLN2, FBLN5, FBLN7, FBN1, FBXL22, FBXO2, FBXO32, FBXW5, FCGRT, FCHSD2, FDFT1, FERMT2, FGD4, FGF7, FGFR1, FGL2, FHL1, FHL2, FHL5, FIBIN, FILIP1, FILIP1L, FIS1, FKBP4, FKBP5, FKBP9, FLCN, FLNA, FLNB, FLNC, FMO2, FMOD, FN1, FNBP1, FNDC1, FOSB, FOXC1, FOXC2, FOXD2, FOXN3, FOXO3, FOXP1, FOXS1, FRK, FRMD3, FRMD4A, FRMD6, FRS2, FRY, FRZB, FST, FSTL1, FTL, FXYD5, FXYD6, FZD4, FZD7, G0S2, GABARAPL1, GABRA4, GADD45A, GADD45B, GADD45G, GALNT16, GAPDH, GAS1, GAS6, GAS7, GBP2, GDF10, GFRA1, GGT5, GHR, GINM1, GJA1, GJA4, GJC1, GKAP1, GLIPR1, GLIS1, GLIS2, GLRX5, GLS, GLT8D2, GLYR1, GMDS, GNA11, GNAI2, GNAQ, GNAS, GNG11, GOLGA2, GOLGA4, GOLIM4, GPC4, GPCPD1, GPM6B, GPNMB, GPR137B, GPR20, GPRC5C, GPX3, GPX4, GREB1L, GRIN2A, GRIP2, GRK5, GRN, GSC, GSN, GSTK1, GUCY1A2, GUCY1B1, GUK1, GXYLT2, GYPC, H2AZ2, H3-3B, H4C3, H6PD, HABP4, HACD1, HACD4, HADH, HAGH, HAND2, HAPLN3, HCFC1R1, HDLBP, HEBP2, HEG1, HES1, HES4, HEXA, HEXB, HEXIM1, HEY1, HEY2, HGF, HIC1, HIF3A, HIGD1A, HIGD1B, HIGD2A, HINT1, HIP1, HLA-B, HLA-C, HLA-E, HMCN2, HMG20B, HMGN3, HNMT, HOXD11, HPSE2, HRC, HRH2, HSBP1, HSD11B1, HSD17B6, HSDL2, HSP90B1, HSPA1A, HSPA8, HSPB1, HSPB6, HSPB7, HSPB8, HSPG2, HTRA1, HTRA3, ID1, ID2, ID4, IDH2, IER2, IER3, IFI16, IFI27L2, IFIT1, IFITM1, IFITM2, IFITM3, IFT25, IFT81, IGF1, IGF1R, IGF2, IGFBP2, IGFBP3, IGFBP4, IGFBP5, IGFBP6, IGFBP7, IK, IL10RB, IL11RA, IL15RA, IL16, IL17D, IL1R1, IL32, IL34, IL6ST, ILF3, ILK, ING2, INHBA, INPP4B, INPP5A, INTS6, IQGAP1, IRAG1, IRS2, IRX3, ISLR, ISYNA1, ITGA1, ITGA3, ITGA7, ITGA8, ITGB5, ITGBL1, ITIH3, ITIH5, ITM2A, ITM2B, ITM2C, ITPR1, ITPRIPL2, JAG1, JAGN1, JCAD, JDP2, JPH2, JUN, JUNB, KALRN, KANK3, KAZN, KCNA5, KCNAB1, KCNE4, KCNJ8, KCNMA1, KCNMB1, KCTD12, KCTD16, KDSR, KIAA0040, KIAA0930, KIAA1217, KIAA1755, KIF13A, KIF1C, KIF5B, KITLG, KLF2, KLF4, KLF6, KLHL23, KLHL42, KLHL7, KPNB1, LAMA2, LAMA4, LAMB1, LAMC1, LAMP1, LAMP2, LAPTM4A, LAPTM4B, LARP1, LARP6, LBH, LDB3, LDHB, LDOC1, LEPR, LEPROT, LFNG, LGALS3, LGALS3BP, LGALSL, LGI4, LGMN, LHFPL2, LHFPL6, LIMA1, LIMCH1, LIMS2, LINGO1, LMCD1, LMO4, LMOD1, LOX, LOXL1, LPAR1, LPL, LPP, LRCH1, LRP1, LRP10, LRP6, LRRC10B, LRRC4B, LRRFIP1, LRRN4CL, LSP1, LTBP1, LTBP2, LTBP3, LTBP4, LUM, LY6E, LYNX1, MACF1, MACROD2, MAF, MAF1, MAFB, MAFG, MAL, MAML2, MAN1A1, MAN1C1, MANBAL, MAOB, MAP1A, MAP1B, MAP3K2, MAPK14, MAPRE2, MARCKS, MARK1, MATN2, MBNL1, MCAM, MCC, MCL1, MDK, MEF2C, MEF2D, METRN, METRNL, MFAP2, MFAP4, MFAP5, MFGE8, MGLL, MGP, MGST1, MGST2, MGST3, MICAL1, MICAL2, MIF, MKRN1, MLLT3, MLLT6, MMP14, MMP2, MMP23B, MOB2, MOCS1, MORF4L2, MPDZ, MPZL1, MRC2, MRGPRF, MRPL33, MRPS6, MRTFB, MSI2, MSRB2, MSRB3, MSX1, MT-CO1, MT-CO2, MT-CO3, MT-ND2, MT-ND4, MT-ND5, MT1A, MT1F, MT1X, MT2A, MTCH1, MTHFD2, MTURN, MTUS1, MXI1, MXRA5, MXRA7, MXRA8, MYC, MYDGF, MYH10, MYH11, MYH9, MYL11, MYL6, MYL9, MYLK, MYO10, MYO1B, MYO1E, MYO3A, MYO6, MYOC, MYOCD, MYOM1, MYOM2, MZT2A, MZT2B, NAA38, NACA, NAV1, NBEAL1, NBL1, NCAM1, NCK2, NCKAP5, NCS1, NDFIP1, NDRG2, NDUFA12, NDUFA7, NDUFB2, NDUFB7, NDUFC1, NDUFS5, NDUFS8, NEFM, NEGR1, NET1, NEURL1B, NEXN, NFASC, NFE2L2, NFIA, NFIB, NFIC, NFIX, NFKBIZ, NHERF2, NHSL2, NIBAN1, NID1, NINJ1, NIPSNAP2, NME4, NMRK2, NNMT, NOL3, NOTCH2, NOTCH3, NOX4, NPC2, NPEPPS, NPNT, NPR1, NPTN, NPY1R, NR2F2, NRGN, NRIP2, NRP1, NRP2, NRTN, NT5DC1, NT5DC2, NT5E, NTAN1, NTN4, NTNG1, NTRK2, NUCB1, NUCB2, NUDT4, NUMA1, NUMBL, NUPR1, NXPH3, OAF, OAZ2, OGN, OLFM2, OLFML1, OLFML2A, OLFML3, OMD, OPTN, OSBPL1A, OSMR, OSR1, OSR2, OSTC, OSTN, P4HA2, P4HA3, PABPC1, PAIP2, PALLD, PALM, PALMD, PAM, PAPSS2, PARVB, PAWR, PBXIP1, PCBP1, PCDH17, PCDH18, PCDH7, PCLO, PCOLCE, PCOLCE2, PCP4, PCP4L1, PCSK1N, PCSK7, PCYOX1, PDAP1, PDCD4, PDCL3, PDE1A, PDE3A, PDE4D, PDE4DIP, PDE5A, PDE8B, PDGFC, PDGFRA, PDGFRB, PDGFRL, PDIA3, PDIA6, PDK2, PDLIM1, PDLIM3, PDLIM5, PDLIM7, PDZRN3, PDZRN4, PEAK1, PEAR1, PEF1, PENK, PERP, PFDN5, PFKP, PFN1, PGAM1, PGAM2, PGF, PGM5, PGRMC1, PGRMC2, PHACTR2, PHGDH, PHIP, PHLDA1, PHLDA2, PHLDA3, PHLDB1, PHPT1, PI16, PIAS1, PICALM, PID1, PIK3R1, PIP5K1B, PITX1, PKIG, PKM, PLA2G2A, PLAAT3, PLAAT4, PLAC9, PLCB1, PLCE1, PLD3, PLEKHA5, PLEKHH2, PLEKHH3, PLEKHO1, PLIN2, PLK3, PLN, PLPP3, PLS3, PLSCR4, PLTP, PLXDC1, PLXDC2, PLXNC1, PMEPA1, PMP22, PNISR, PNMA1, PNPLA2, PNRC1, PODN, POGLUT3, POLR2E, POLR2J3, POPDC2, PPA1, PPDPF, PPIC, PPL, PPM1L, PPP1CA, PPP1CB, PPP1R12A, PPP1R12B, PPP1R12C, PPP1R14A, PPP1R14B, PPP1R15A, PPP1R16A, PPP1R1A, PPP1R3B, PPP1R3C, PPP2CB, PPP2R1A, PPP2R5A, PPP2R5E, PPP3CA, PRCP, PRDM16, PRDM6, PRDX4, PRELP, PREX1, PRICKLE1, PRKAR2B, PRKCA, PRNP, PROCR, PROS1, PRPH, PRPSAP1, PRR5, PRRX1, PRRX2, PRSS23, PRUNE2, PSAP, PSME1, PTCH1, PTCHD1, PTEN, PTGDS, PTGES2, PTGIS, PTHLH, PTK2, PTMA, PTN, PTP4A2, PTP4A3, PTPN11, PTPN13, PTPN3, PTPN9, PTPRA, PTPRF, PUM1, PXK, PYCARD, PYGB, QPRT, RAB11A, RAB11B, RAB13, RAB2A, RAB30, RAB31, RAB32, RAB3IL1, RAB5B, RABAC1, RABGAP1, RACK1, RAD23A, RAI14, RAI2, RALBP1, RALGPS2, RALY, RAMP1, RAMP2, RANBP3L, RAP1A, RAPGEF1, RARRES1, RARRES2, RASD1, RASGRP2, RASL11A, RASL12, RASSF2, RASSF3, RASSF7, RBFOX2, RBM24, RBM5, RBMS1, RBMS3, RBP1, RBP4, RBPMS, RBPMS2, RCAN2, RCN1, RCN3, RCSD1, RDX, RECK, REM1, RERG, RERGL, REV3L, RGCC, RGL1, RGS10, RGS12, RGS3, RGS5, RGS6, RGS7BP, RHBDF1, RHOA, RHOB, RHOBTB3, RHOC, RIC3, RIMKLB, RNASE4, RND3, RNF141, RNF152, RNF167, RNF213, ROCK1, RORB, RPL10, RPL10A, RPL11, RPL12, RPL13, RPL13A, RPL18, RPL18A, RPL19, RPL21, RPL22, RPL26, RPL28, RPL29, RPL30, RPL32, RPL34, RPL35, RPL35A, RPL36, RPL36A, RPL37, RPL39, RPL5, RPL6, RPL7A, RPL8, RPLP0, RPLP1, RPN2, RPS10, RPS12, RPS13, RPS15, RPS15A, RPS18, RPS19, RPS2, RPS23, RPS24, RPS26, RPS27A, RPS3, RPS3A, RPS4X, RPS4Y1, RPS5, RPS6, RPS7, RPS8, RPS9, RPSA, RRAD, RRAGA, RRAS, RRBP1, RTN1, RTN4, RXRA, RYR2, S100A10, S100A11, S100A13, S100A16, S100A4, S100A6, SAMD11, SAMHD1, SASH1, SAT1, SBDS, SBSPON, SCAF11, SCARA5, SCN4B, SCPEP1, SCRG1, SDCBP, SDF4, SDK1, SEC11C, SEC62, SEC63, SELENOM, SELENOP, SELENOW, SEMA5A, SERBP1, SERINC1, SERP1, SERPINE2, SERPINF1, SERPING1, SERPINI1, SERTAD4, SESTD1, SETBP1, SFRP1, SFRP2, SFRP4, SGCA, SGCD, SGCE, SH3BGR, SH3BGRL, SH3BGRL3, SH3BP2, SH3BP5, SH3GLB2, SH3KBP1, SH3PXD2B, SH3RF1, SHROOM3, SIM1, SIPA1L1, SIPA1L2, SIRAL2, SIX1, SKA2, SKAP2, SKIL, SKP1, SLC12A2, SLC16A4, SLC20A2, SLC22A3, SLC25A37, SLC25A4, SLC25A41, SLC25A6, SLC26A2, SLC2A3, SLC2A4RG, SLC38A1, SLC38A11, SLC38A2, SLC3A2, SLC44A1, SLC4A7, SLC5A3, SLC67A1, SLC6A8, SLC7A2, SLC8A1, SLFN5, SLIRP, SLIT2, SLIT3, SLMAP, SLPI, SMAD9, SMAP2, SMARCC2, SMIM14, SMIM19, SMIM3, SMOC1, SMS, SMTN, SNAPC2, SNAPIN, SNCG, SNRPA, SNTA1, SNTB1, SNTB2, SNX18, SNX29, SNX5, SNX9, SOCS1, SOCS2, SOCS3, SOD1, SOD2, SOD3, SORBS1, SORBS2, SORBS3, SORL1, SORT1, SOX4, SPAG9, SPARC, SPARCL1, SPATA20, SPATA6, SPATS2L, SPEG, SPOCK1, SPON2, SPPL3, SPRY1, SPRY2, SPTAN1, SPTBN1, SQSTM1, SREBF1, SRI, SRPX, SRPX2, SRSF7, SSBP3, SSC5D, SSH2, SSH3, SSNA1, SSPN, SSR3, SSTR2, ST3GAL4, ST3GAL5, ST6GALNAC6, STEAP4, STK38L, STMP1, STRAP, STXBP1, SULF1, SUMF1, SUN1, SUSD2, SUSD5, SVEP1, SVIL, SYNDIG1, SYNE1, SYNE2, SYNE3, SYNGR1, SYNM, SYNPO2, SYPL1, SYT1, TAGLN, TAGLN2, TBC1D1, TBC1D2B, TBC1D9B, TBL1X, TBL1XR1, TBX2, TBX3, TBX4, TBX5, TBXA2R, TCEA3, TCEAL1, TCEAL2, TCEAL3, TCEAL4, TCEAL9, TCF4, TCF7L1, TCF7L2, TDO2, TEAD1, TFPI, TGFB1, TGFB1I1, TGFBI, TGFBR1, TGFBR2, TGFBR3, TGM2, TGOLN2, THBS2, THBS4, THOC2, THRA, THSD4, THY1, TIMP1, TIMP2, TIMP3, TIMP4, TINAGL1, TIPE3, TJP2, TLCD2, TLE5, TLN1, TLN2, TM4SF1, TM7SF3, TMBIM1, TMC3, TMED10, TMEM106C, TMEM140, TMEM14A, TMEM176A, TMEM176B, TMEM181, TMEM183A, TMEM219, TMEM258, TMEM35A, TMEM38A, TMEM38B, TMEM43, TMEM47, TMEM51, TMEM54, TMOD1, TMSB10, TMSB4X, TMTC1, TMX4, TNC, TNFAIP2, TNFAIP6, TNFRSF1A, TNFSF10, TNNT3, TNPO1, TNRC6A, TNRC6B, TNS1, TNXB, TOB2, TOMM7, TOX2, TP53INP2, TPBG, TPD52L1, TPM1, TPM2, TPM3, TPM4, TPPP3, TPRG1L, TPST1, TPT1, TRAM1, TRAPPC1, TRIM2, TRIOBP, TSC22D1, TSC22D3, TSHZ2, TSKU, TSPAN12, TSPAN15, TSPAN18, TSPAN2, TSPAN4, TSPAN8, TSPO, TTC3, TTL, TTLL7, TTYH1, TUBA1C, TUBB, TUBB2A, TUBB4B, TUBB6, TULP4, TWIST1, TWIST2, TWSG1, TXNIP, TYMP, UACA, UAP1, UBA2, UBB, UBE2H, UBL3, UBTF, UBXN4, UBXN6, UQCR11, UQCRB, UQCRQ, UROD, USP22, USP53, UTRN, VAMP5, VASP, VAT1, VCAM1, VCAN, VCL, VEGFB, VEZF1, VGLL4, VIM, VIT, VPS13D, VPS29, VPS72, VSTM4, WASF2, WDR1, WDR11, WFDC1, WFDC2, WFS1, WTIP, XG, XRN1, YAP1, YBX1, YIPF5, YME1L1, YWHAH, YWHAQ, YY1, ZBTB16, ZBTB44, ZBTB7C, ZCCHC24, ZEB1, ZEB2, ZFAND5, ZFHX3, ZFHX4, ZFP36, ZFP36L1, ZFP36L2, ZFYVE21, ZNF106, ZNF280D, ZNF292, ZNF385D, ZNF395, ZNF503, ZNF83, ZNG1A, ZYX
